Gene lists read by software from the paper's tables and supplementary files (Rummagene). Names were converted to human gene symbols, whatever the organism studied; row order is not kept.

Genes (5): USP7, ADGRE5, IL33R, CEP85L, HOMER1
Column: genes-11-00414.nxml--Gene_Symbol
Caption: miRNA-328, and miR-34a, respectively. Subsequently, we further analyzed the interaction of miRNAs and circRNAs (**Table 1**)  Potential miRNA (adipocyte differentiation-related miRNAs) targets of circRNAsADGRE5USP7CEP85LHOMER1IL1RL1

Paper: PMC7230347
